Gene lists read by software from the paper's tables and supplementary files (Rummagene). Names were converted to human gene symbols, whatever the organism studied; row order is not kept.

Genes (25): AOPEP, APOB, CELA2A, CHMP5, CMKLR1, CNNM3, DCAF8L1, DDX53, FSHR, GGTLC1, GLI2, HEPH, IGSF21, LRATD1, LRP1B, MAGEB18, NIFK, PTGFRN, RMDN2, SYTL5, TMEM178A, TSN, TTC7A, ZC4H2, ZNF608
Column: v1.xml-Table_2-Nearest_Gene

Paper: PMC2991431
